Paper: PMC8980611
Source: Rummagene, which extracts columns of genes from supplementary tables. Genes are given as human symbols even where the study used another organism, and not in the table's order.

Column: DataSheet4.CSV--actor1
Caption: Click here for additional data file
Genes (463): A1BG, A2ML1, ABCC1, ABHD12, ABHD14A, ABI2, ABLIM2, ACBD4, ACLY, ACO1, ACOT7, ACTA2, ACTB, ACTG1, ACTL8, ACTN4, ACVRL1, ADAM30, ADAMTS2, ADAP2, ADGRE2, ADGRE5, ADGRG4, ADGRV1, ADI1, ADO, ADSS2, AFAP1L1, AGO1, AGTPBP1, AGTR2, AHNAK, AIP, AJUBA, AKR1A1, AKTIP, ALG10B, ALOX5, ALYREF, AMD1, AMMECR1, AMPD1, ANAPC7, ANGEL1, ANGEL2, ANK2, ANKRD12, ANKRD54, ANKRD7, ANP32B, ANXA13, ANXA2, ANXA8, ANXA8L1, AP1AR, AP1M1, AP1S2, AP4B1, APAF1, APC, APLP2, APMAP, APOA4, APOE, AQP2, AR, ARAP3, ARF5, ARHGAP25, ARHGAP39, ARHGAP40, ARHGEF17, ARL14, ARL16, ARL2BP, ARL3, ARL5A, ARL5B, ARL6IP1, ARL6IP4, ARLN, ARPP19, ASIC2, ASPM, ASTL, ATOSA, ATOX1, ATP1A2, ATP2A3, ATP2B1, ATP2B3, ATP5F1A, ATP5MC2, ATP5MF-PTCD1, ATP5PD, ATP6V0C, ATP6V1B1, ATP6V1F, ATPSCKMT, AVP, AVPI1, AZI2, B3GNT7, B4GALT6, BAG4, BAIAP2L2, BAZ2B, BBC3, BCAP31, BCAS3, BCL2, BDH1, BDP1, BECN2, BEST1, BEX2, BIRC3, BIRC5, BIRC6, BMP1, BMS1, BNIP2, BOLA1, BOLA2B, BOP1, BPIFB3, BRCA2, BRIP1, BROX, BRWD1, BST2, BTG2, BTN3A2, BUB3, BZW2, C10orf105, C10orf62, C11orf52, C11orf98, C16orf90, C1GALT1C1, C1QB, C1orf159, C1orf21, C20orf202, C2CD3, C2CD4B, C4B, C4BPA, CACNA1E, CACUL1, CALHM5, CALHM6, CALML5, CALML6, CALR, CAMKV, CAMLG, CAMTA1, CAND2, CAPN2, CAPN7, CAPSL, CARD11, CARD18, CARD19, CASD1, CATSPERZ, CAVIN4, CBFA2T3, CBX5, CCDC116, CCDC124, CCDC138, CCDC141, CCDC171, CCDC34, CCDC43, CCDC54, CCDC85C, CCDC88B, CCHCR1, CCL13, CCL18, CCL3L1, CCNB1, CCNB1IP1, CCND1, CCNE2, CCNL2, CCNT2, CCR10, CCSER2, CCT2, CCZ1B, CD1A, CD24, CD28, CD302, CD44, CD68, CD70, CD74, CD8B, CD9, CD96, CD99, CDA, CDC20, CDC25A, CDC27, CDC42EP5, CDC42SE2, CDCA5, CDIP1, CDK14, CDK16, CDK5R1, CDK6, CDKN1A, CEBPE, CECR2, CELA2B, CENPC, CENPK, CEP128, CEP135, CEP44, CES5A, CFAP100, CFAP206, CFAP77, CFHR4, CHAC2, CHCHD3, CHCHD6, CHRDL2, CHST4, CLDN10, CLDN19, CLDN3, CLDN4, CLDN6, CLEC18B, CLEC18C, CLEC4G, CLIC4, CLINT1, CLIP1, CLSPN, CLTC, CMAS, CNKSR2, CNOT6, CNPY3, CNTNAP1, COG5, COL4A2, COL4A5, COPS2, COPS5, CORO1B, COX4I2, COX6A1, COX8C, CPA3, CPN2, CPSF2, CREB3L1, CREB3L2, CRHR1, CRLF3, CRYBA1, CRYBB1, CRYGB, CSAG2, CSHL1, CSNK2A2, CST1, CST11, CST6, CTAG1B, CTR9, CTTNBP2, CUL9, CUTA, CWC25, CXXC1, CXorf58, CYB5R3, CYC1, CYLC2, CYP17A1, CYP2A7, CYP4A11, CYP4F22, DACT3, DAD1, DARS1, DCAF12L1, DCAF13, DCAKD, DCBLD1, DCBLD2, DCTN5, DCXR, DDHD2, DDIAS, DDOST, DDR2, DDX10, DDX21, DECR1, DEF6, DEFB136, DELE1, DENND5B, DGLUCY, DHPS, DHRS7B, DHX58, DHX9, DLX1, DLX3, DMBX1, DMRT1, DNAH14, DNAJB11, DNAJB2, DNAJB5, DNAJB9, DNAJC2, DNAJC24, DNAL1, DNAL4, DOCK5, DPYSL4, DRC8, DRG2, DRP2, DTNB, DUSP26, DUSP29, DUT, DYRK2, DZANK1, DZIP3, E2F1, E2F5, EBF3, ECEL1, ECHDC1, ECI2, ECSIT, EDC3, EDDM3B, EDF1, EEF1A1, EEF1D, EFHD1, EGLN3, EIF3F, EIF3H, EIF3I, EIF4A3, EIF4EBP2, EIF4EBP3, EIF4G2, EIF6, ELAC1, ELOB, ELP3, EMC6, ENAH, ENDOG, ENTPD7, EOMES, ERAS, ERICH2, ERMP1, ERP27, ERVH48-1, ERVW-1, ESCO1, ESPN, ETS1, ETV1, EXOC1L, EXOC3L4, EXOSC6, EXTL3, EZH2, EZR, F13A1, F2R, FAM156B, FAM169A, FAM178B, FAM180B, FAM216A, FAM237A, FAM47A, FAM86B2, FARP2, FBH1, FBLN7, FBXO25, FBXO45, FCGR3B, FCSK, FDFT1, FER, FERMT2, FFAR1, FGD5, FGF1, FGF9, FGFBP2, FGFBP3, FHIP2B, FIBIN, FIGN, FKBP10, FLAD1, FLOT2, FLYWCH2, FN1, FNDC3A, FOLR3, FOSL2, FOXD4L1, FOXF2, FOXN2, FPGT-TNNI3K, FRS2, FRZB, FSCN1, FSCN3, FUOM, FXYD2, FZD10, FZD7, G2E3, G6PC1, GABARAPL1, GAL3ST2, GALK1, GALNT7, GALR3, GAPDH, GARIN3, GET3, GPR15LG, HYCC1, LOC102723451, MT-CO1, MT-CO2, MT-CYB, MTRES1, ODAD1, PEX39, SACK1G, YJU2B

Column: DataSheet4.CSV--actor2
Caption: Click here for additional data file
Genes (1052): BLTP3A, CIMIP4, DIRAS3, DNAAF11, GAS7, GBGT1, GCHFR, GCKR, GCNT2, GDF10, GDF15, GDI2, GDPD3, GEMIN8, GFOD2, GFPT2, GGT1, GH1, GH2, GHDC, GIGYF2, GJC1, GK2, GLRX2, GMPR2, GNA12, GNAI2, GNAT1, GNG13, GOLGA6L6, GOLGA8F, GOLGA8H, GOLGA8M, GOLGA8N, GOLGA8S, GOLGA8T, GOLT1A, GOLT1B, GOSR1, GOT2, GP9, GPATCH2, GPC3, GPC4, GPR119, GPR150, GRAMD1C, GREB1L, GRIFIN, GRIK5, GRK6, GSC2, GSTA1, GTF2B, GTF2H2, GTPBP10, GUCY2F, GYPE, GYS1, H1-8, H2AC1, H2BW1, H3-3B, H3C1, H3C15, H3C7, H4C1, H4C12, H4C5, HAGH, HAS3, HAUS6, HAX1, HBD, HCAR3, HCRTR2, HDGFL3, HEATR6, HEG1, HEXD, HEXIM1, HID1, HK3, HLA-DOB, HLA-E, HLA-F, HMGB3, HMGXB3, HMX1, HNF1B, HNF4G, HNRNPA2B1, HNRNPD, HNRNPH1, HOXA1, HOXA6, HOXB4, HPSE, HRC, HS1BP3, HS2ST1, HS3ST3A1, HSD17B12, HSFY2, HSP90AB1, HSP90B1, HSPA2, HSPA8, HSPB2, HSPH1, HTR1F, HTR6, IARS1, ICAM5, ICE1, ICOS, ID1, IDH3B, IFITM1, IFNA6, IFNE, IFNGR1, IFNL3, IFNL4, IGF1R, IGF2, IGFBP5, IGFLR1, IGSF21, IL10, IL18BP, IL21, IL22RA1, IL22RA2, IL25, IL27, IMPA2, INHBA, INHBE, INKA2, INSIG1, INTS10, INTS2, INTS6, IPO9, IQCJ, IREB2, IRF2BP2, IRF2BPL, ISCU, ISOC2, ISYNA1, ITGB3, ITGB5, ITIH3, ITPR3, IVL, JADE1, JAG1, JUNB, KAT6A, KCNE1, KCNK9, KDELR2, KDM3A, KDM5A, KHDRBS2, KHK, KIAA0232, KIF3C, KIF5A, KIR3DL2, KIRREL2, KISS1R, KLF2, KLHDC1, KLHL1, KLHL15, KLHL17, KLHL28, KLHL32, KLHL6, KLHL9, KLK8, KLRC1, KLRC3, KMT2A, KMT2E, KNTC1, KPNA4, KPNA7, KRCC1, KRT15, KRT7, KRT74, KRT81, KRTAP10-12, KRTAP16-1, KRTAP19-4, KRTAP2-3, KRTAP20-1, KRTAP26-1, KRTAP27-1, KRTAP4-12, L1CAM, LACRT, LACTBL1, LAMTOR4, LARP6, LCA5L, LCE3C, LCE3E, LCE6A, LCP1, LEF1, LENEP, LGALS13, LGALS7B, LGR4, LHFPL3, LHX1, LIM2, LIMD1, LIN9, LINGO3, LIPK, LIX1L, LKAAEAR1, LMAN1, LMNA, LMO7, LOC102724250, LONRF1, LRIF1, LRP2, LRRC26, LRRC49, LRRC53, LRRC58, LSM4, LSS, LTA, LTBP4, LTN1, LURAP1L, LY6G6F, LY6H, LYPLAL1, LZTS2, MAGEA8, MAGIX, MAGT1, MAML2, MANBA, MAP2K3, MAP3K21, MAP6, MAPK12, MAPK9, MAPRE1, MARVELD1, MATN4, MB, MBIP, MCM6, MDH1, MDH2, ME2, MECOM, MED12L, MED22, MED25, MED9, MEGF8, MEST, METTL4, MGAT4C, MGRN1, MIB1, MIGA1, MINAR2, MINDY1, MINDY4B, MIOS, MKRN1, MLPH, MME, MMP16, MMP2, MMP24OS, MMRN1, MOGAT3, MORC3, MORF4L1, MORF4L2, MORN5, MOS, MPHOSPH10, MPND, MRC2, MRFAP1, MRGPRG, MRGPRX1, MRPL13, MRPL14, MRPL17, MRPL37, MRPS34, MSH2, MSRB1, MT-ND1, MT-ND4, MT1H, MTAP, MTHFD2, MTHFD2L, MTR, MUC12, MUC5B, MUSTN1, MVB12A, MYBL2, MYBPH, MYL6, MYO1C, MYO1D, MYOF, MYOG, NAA25, NAB2, NACA, NADK2, NAGA, NAPA, NAPEPLD, NAT2, NBDY, NCCRP1, NCR2, NDNF, NDRG1, NDUFB1, NDUFB10, NEK1, NEURL2, NEURL3, NFKB2, NFXL1, NHLRC2, NHSL1, NINJ1, NIPA1, NIPAL3, NKAIN4, NKAPL, NKX2-6, NLE1, NLGN3, NLK, NLRP12, NLRP7, NLRX1, NME4, NOL7, NOMO1, NOP10, NOS3, NPAT, NPFFR1, NPIPB5, NPIPB6, NPR1, NPR2, NPS, NR2F1, NTHL1, NTN5, NUCKS1, NUDT7, NUDT9, NUFIP2, NUP160, NUP188, NUTF2, NWD1, OAZ1, OBI1, OGA, OGDH, OGT, OLFM2, OLFML3, ONECUT3, OPCML, OPTN, OR10A3, OR10AG1, OR10P1, OR10W1, OR11H7, OR12D3, OR13F1, OR13G1, OR14A2, OR1L3, OR2V2, OR4C12, OR4C3, OR4C46, OR4E2, OR51A4, OR51F1, OR51F2, OR52E1, OR56B1, OR5AC2, OR5AL1, OR5AP2, OR5B3, OR5C1, OR5J2, OR5P2, OR6C3, OR6C4, OR6C6, OR6C70, OR6K2, OR6S1, OR8I2, ORAI1, ORMDL1, OSBPL6, OSBPL9, OSGIN2, OTOG, OTULIN, OVOL1, OXTR, P2RX3, P3H3, P4HA1, PABPC3, PABPN1L, PAGE4, PAK2, PALM, PAMR1, PAPOLB, PAPSS1, PARD6B, PARM1, PAX9, PBX1, PCBP1, PCDHGC3, PCED1B, PCGF1, PCNX3, PCP4L1, PCYT1B, PCYT2, PDCL2, PDE4B, PDE4C, PDE6G, PDE6H, PDGFA, PDLIM1, PDX1, PEBP4, PELI1, PEMT, PEX14, PF4V1, PFKP, PFN1, PGA3, PGAM1, PGAM5, PGAP6, PGK1, PGPEP1L, PHACTR2, PHB2, PHF2, PHF3, PHF6, PI4K2B, PIGF, PIGO, PIK3C2A, PIK3CD, PIK3R2, PIK3R3, PIN1, PITPNM1, PKIA, PKIG, PKM, PKN1, PKN3, PKP2, PLA2G4C, PLA2G4F, PLAT, PLAU, PLCB4, PLCD3, PLCH1, PLK4, PLN, PLP2, PLS1, PLXNB3, PNLIPRP3, PNPLA3, PODXL, POGK, POGLUT3, POLD1, POLL, POLR2B, POLR2C, POLR2H, POLR2K, POLR3B, POLR3E, POM121, POM121C, POM121L12, PON1, POTEB3, POU2F1, POU6F1, PPARD, PPAT, PPEF1, PPIA, PPIF, PPL, PPME1, PPOX, PPP1R10, PPP1R11, PPP1R1B, PPP1R2B, PPP2R2D, PPP2R3A, PPP4C, PPP6C, PPT2, PRAC2, PRAMEF10, PRAMEF11, PRDM2, PRDX1, PRDX2, PRDX4, PRELID3B, PREX1, PREX2, PRKAB2, PRKCB, PRKCZ, PRM1, PRM2, PRND, PRODH, PROSER1, PROZ, PRPF38A, PRR18, PRRC2C, PRRT1B, PSAP, PSAT1, PSCA, PSIP1, PSMB11, PSMB4, PSMB7, PSMC5, PSMD11, PSME1, PTAR1, PTCH1, PTCRA, PTEN, PTGES2, PTGS2, PTH2, PTPN11, PTPRJ, PTS, PTTG2, QKI, RAB17, RAB6A, RAB6C, RAB6D, RABGAP1L, RACK1, RAD51AP2, RALGAPB, RANBP1, RANGRF, RAPGEF6, RBBP8, RBM12B, RBM25, RBM39, RBM46, RBMY1F, RBP1, RDX, RELA, RENBP, RERGL, RFNG, RFPL3, RFWD3, RGR, RHOA, RICTOR, RIF1, RIMKLB, RIMS3, RIPOR3, RLN3, RMI2, RNASE1, RNASE9, RNF10, RNF144B, RNF146, RNF167, RNF169, RNF185, RNF20, RNF5, ROMO1, ROR2, RP9, RPL10A, RPL10L, RPL11, RPL13, RPL14, RPL19, RPL23, RPL24, RPL27A, RPL31, RPL32, RPL35A, RPL37A, RPL41, RPL9, RPN2, RPS11, RPS12, RPS15A, RPS18, RPS19, RPS26, RPS6, RPS7, RPS9, RRM2B, RRS1, RSL24D1, RTBDN, RTKN2, RTL5, RUNX3, RUVBL2, RYR1, SAFB, SALL4, SAMD5, SAP25, SC5D, SCAP, SCARB1, SCD, SCGB1D2, SCGB3A1, SCGN, SCLY, SCMH1, SCML2, SCNN1D, SCP2, SCT, SCUBE1, SDF2L1, SDR39U1, SEC11A, SEH1L, SELENOH, SELENON, SEMA4G, SEPHS1, SERF1B, SERP1, SERPINB1, SERPINB12, SESN1, SET, SETX, SFXN3, SGCB, SH2D2A, SH2D5, SH3GL3, SH3KBP1, SH3PXD2B, SH3RF1, SHD, SHE, SHF, SHISA6, SIDT1, SIDT2, SIGLEC14, SIGLECL1, SIKE1, SLC12A7, SLC15A2, SLC15A4, SLC16A11, SLC16A3, SLC22A6, SLC25A23, SLC25A32, SLC25A33, SLC25A44, SLC25A6, SLC26A3, SLC2A1, SLC35A4, SLC35B2, SLC35E1, SLC35G3, SLC37A1, SLC38A1, SLC39A10, SLC39A12, SLC3A2, SLC4A4, SLC50A1, SLC5A3, SLC5A5, SLC6A11, SLC6A17, SLC9A1, SLC9A3, SLCO6A1, SLIRP, SLN, SLURP1, SLX4, SMAD2, SMAD3, SMAD5, SMARCAD1, SMARCB1, SMC4, SMCO2, SMG1, SMG7, SMIM2, SMIM8, SMLR1, SMN2, SNAPC5, SNRNP200, SNRPF, SNTA1, SNX13, SNX18, SNX7, SOAT1, SON, SOST, SPACA4, SPAG5, SPANXC, SPATA17, SPATA31A1, SPATA31A7, SPATC1L, SPATS1, SPEG, SPESP1, SPIDR, SPINK13, SPINK14, SPINT2, SPMIP11, SPRR2E, SPRY2, SPSB1, SPSB3, SRP54, SRP68, SS18L2, SSC5D, SSR1, SSU72, SSX2IP, ST14, ST3GAL2, ST3GAL5, ST6GALNAC3, STC2, STK39, STMN4, STRIP2, STRN3, STT3B, STXBP4, STXBP6, SUB1, SUCO, SULF1, SUSD2, SUV39H2, SYN2, SYNCRIP, SYT5, SYTL1, TAF12, TAF1D, TAF5L, TAGLN2, TALDO1, TAOK1, TAPT1, TAS2R38, TAS2R8, TBC1D15, TBC1D3L, TBK1, TBPL2, TBX20, TC2N, TCEA2, TCEAL2, TCERG1, TDP1, TDRD3, TDRP, TEAD4, TECR, TEKT1, TEPSIN, TEX15, TEX264, TEX28, TEX53, TFDP3, TFR2, TGFB1, TGFBR1, TGFBR3L, THOC7, THPO, TIAM2, TIMELESS, TIMM29, TIMP1, TIPARP, TKT, TLE4, TLK1, TLN1, TM4SF18, TM4SF20, TMCC1, TMEFF2, TMEM131, TMEM138, TMEM14C, TMEM150A, TMEM151A, TMEM161A, TMEM177, TMEM225B, TMEM254, TMEM255A, TMEM64, TMPO, TMPRSS12, TMTC3, TNF, TNFAIP1, TNFRSF10A, TNFRSF10B, TNIP1, TNKS2, TNP1, TNPO1, TOMM20, TOP1, TOP1MT, TP53, TP53I11, TPRA1, TPX2, TRAF5, TRAM1, TREX2, TRIB1, TRIM31, TRIM51, TRIM8, TRMT112, TRMU, TROAP, TRPC4, TRPC4AP, TRPM2, TRPT1, TSHZ3, TSPAN17, TSPO2, TTC14, TTC22, TTN, TUBG1, TXNIP, TXNL4A, TYW1, U2AF1, UBAC1, UBAP1, UBAP2L, UBASH3A, UBC, UBE2I, UBE2M, UBE2S, UBN2, UBR5, UGP2, UGT1A10, UGT2B7, UGT3A2, UGT8, UNC5B, UPRT, UQCC5, UQCRB, UQCRC1, UQCRHL, URAD, USE1, USF3, USO1, USP10, USP12, USP14, USP31, USP4, USP44, USP7, UTP14A, UTP15, UTP18, UTP20, VAMP4, VANGL2, VAV1, VCX3A, VEGFA, VIM, VPS37B, VPS54, VRK2, VRK3, WASHC4, WDFY1, WDHD1, WDR55, WDR76, WDR88, WFDC6, WFIKKN1, WNT11, WNT2B, WNT8A, WSB2, XAGE1B, XK, XYLB, YAP1, YBEY, YBX1, YLPM1, YME1L1, YOD1, YTHDF3, ZBED2, ZBTB1, ZBTB11, ZBTB22, ZBTB5, ZC3H14, ZC3H8, ZCCHC13, ZDHHC8, ZFP42, ZFR, ZFYVE16, ZIC2, ZIK1, ZMYM4, ZNF136, ZNF227, ZNF24, ZNF264, ZNF267, ZNF280B, ZNF300, ZNF302, ZNF354B, ZNF385A, ZNF431, ZNF44, ZNF440, ZNF461, ZNF462, ZNF486, ZNF506, ZNF551, ZNF557, ZNF579, ZNF593, ZNF644, ZNF674, ZNF678, ZNF708, ZNF738, ZNF740, ZNF789, ZNF83, ZNF84, ZNF846, ZNHIT2, ZW10, ZXDA

Column: DataSheet1.CSV--Protein
Caption: Click here for additional data file
Genes (512): AATF, ABCC1, ABCC2, ABCC6, ABCF3, ADAR, AEBP2, AFF2, AFF3, AFF4, AK9, AKAP1, ANAPC15, ANGEL1, ANXA1, APTX, ARB2A, ARCN1, ARHGEF1, ARHGEF28, ARID4A, ARID4B, ARL10, ARL6IP4, ASCC1, ATAD5, ATP5MF-PTCD1, ATXN2, ATXN2L, BRAP, BRCA1, BRIP1, BUD13, CALR, CANX, CAPRIN2, CBX4, CCAR1, CCDC86, CCDC9, CDK13, CHD1L, CHD7, CHERP, CIRBP, CIZ1, CLGN, CMTR1, CNOT1, COIL, CPEB2, CPSF2, CTCFL, DDX11, DDX17, DDX28, DHX16, DHX8, DICER1, DIDO1, DIS3L, DIS3L2, DNAJC21, DROSHA, DYNC2H1, DZANK1, EEF1D, EGR1, EIF2AK2, EIF3C, EIF3CL, EIF3D, ELAC2, ENDOD1, EPRS1, ERCC6L, ERCC6L2, ESF1, FCHO1, FDPS, FIZ1, FLG, FLNA, FLNB, FNDC3A, FNDC3B, GIGYF2, GIMAP5, GLE1, GLI1, GLIS3, GNAL, GPATCH2, GPATCH3, GPATCH8, GTF2F1, GTPBP8, HABP4, HIC1, HIC2, HINFP, HLTF, HNRNPF, HNRNPU, HUWE1, IFIH1, IFIT5, IFT140, IGF2BP1, IK, IMMT, KARS1, KLC1, KLC2, KLC4, KLF16, KNOP1, KSR1, L1TD1, LARP1, LARP1B, LAS1L, LIG3, LONP1, LRP1, LSM14A, LSM14B, LUC7L3, LYAR, MACF1, MAPKBP1, MAPT, MATR3, MECOM, METTL17, MEX3C, MFAP1, MKI67, MOV10L1, MPHOSPH10, MRM3, MRPL16, MRPL42, MRPS22, MRPS31, MSL3, MTDH, MVP, MYO5A, MYOCD, NANOS3, NAV3, NBPF10, NBPF12, NBPF14, NBPF19, NBPF20, NBPF26, NBPF9, NELFE, NEUROD1, NFX1, NKTR, NOL4, NOL8, NOLC1, NONO, NSRP1, NUFIP1, NXF1, NYNRIN, OCRL, OPA1, OTUD7B, P3H1, P3H2, P4HA1, P4HA2, PABPN1L, PARN, PARP1, PEG3, PHF20, PLEC, PLOD2, PNISR, PNKD, POLR1A, POLR3B, PPARGC1A, PPARGC1B, PPHLN1, PPIG, PRDM1, PRDM10, PRDM15, PRDM2, PRDM5, PRORP, PRPF40B, PRRC2B, PSIP1, PUM1, PUS1, RAB12, RANBP2, RBBP6, RBFOX2, RBM12B, RBM19, RBM23, RBM25, RBM26, RBM27, RBM28, RBM39, RBM6, RBMXL3, RBMY1A1, RBMY1B, RBMY1D, RBMY1E, RBMY1F, RBMY1J, RC3H2, RDM1, RECQL5, REPIN1, REST, REXO1, RHOT1, RIMS1, RNASE10, RNF113B, RNF17, RNF31, RNPS1, RPUSD2, RRBP1, RRP8, RSRC2, RTEL1, RTN4, SAFB, SAFB2, SAMD4A, SAMD4B, SBNO1, SBNO2, SCAPER, SCG3, SECISBP2L, SETD1A, SETDB2, SETX, SF3A1, SF3B2, SHE, SHROOM4, SLTM, SMC1A, SMG6, SNRNP70, SORBS2, SPAG7, SPATS2L, SPEN, SPI1, SPTBN1, SREK1, SRPRA, SRRM1, SRRM2, SRRM4, SRSF4, SRSF6, STAU1, SYNE1, SYNJ1, SYNJ2, TAF15, TASOR, TCF20, TDRD15, TDRD3, TDRD7, TERT, THRAP3, TPR, TRA2B, TRERF1, TRIM25, TRIM26, TRIM56, TRIP4, TRMT10C, TRMT13, TTF2, TYW1B, UBR5, VIRMA, VRK3, VSIG8, WDR3, WIZ, WT1, YLPM1, YY1, ZBTB1, ZBTB11, ZBTB17, ZBTB21, ZBTB38, ZBTB4, ZBTB40, ZBTB47, ZBTB48, ZBTB7C, ZC3H12C, ZC3H13, ZC3H14, ZC3H3, ZC3H8, ZC3HAV1, ZEB2, ZFAT, ZFP37, ZFP64, ZFP92, ZFR2, ZGRF1, ZIC3, ZIC4, ZIC5, ZKSCAN1, ZKSCAN2, ZKSCAN3, ZNF10, ZNF100, ZNF106, ZNF107, ZNF112, ZNF132, ZNF133, ZNF138, ZNF14, ZNF160, ZNF17, ZNF175, ZNF184, ZNF19, ZNF195, ZNF2, ZNF20, ZNF208, ZNF211, ZNF214, ZNF217, ZNF221, ZNF224, ZNF225, ZNF226, ZNF227, ZNF23, ZNF232, ZNF236, ZNF250, ZNF251, ZNF253, ZNF254, ZNF26, ZNF264, ZNF274, ZNF275, ZNF28, ZNF283, ZNF292, ZNF30, ZNF300, ZNF32, ZNF320, ZNF331, ZNF334, ZNF34, ZNF343, ZNF347, ZNF350, ZNF354A, ZNF354B, ZNF354C, ZNF385A, ZNF385B, ZNF385D, ZNF410, ZNF415, ZNF418, ZNF420, ZNF425, ZNF429, ZNF433, ZNF436, ZNF438, ZNF440, ZNF461, ZNF468, ZNF473, ZNF479, ZNF493, ZNF507, ZNF511, ZNF519, ZNF525, ZNF528, ZNF536, ZNF540, ZNF544, ZNF546, ZNF551, ZNF555, ZNF556, ZNF559, ZNF565, ZNF567, ZNF568, ZNF57, ZNF573, ZNF582, ZNF584, ZNF586, ZNF587B, ZNF599, ZNF600, ZNF607, ZNF611, ZNF613, ZNF615, ZNF616, ZNF619, ZNF624, ZNF626, ZNF644, ZNF649, ZNF652, ZNF655, ZNF658, ZNF66, ZNF665, ZNF667, ZNF672, ZNF674, ZNF675, ZNF676, ZNF681, ZNF682, ZNF691, ZNF70, ZNF700, ZNF701, ZNF707, ZNF708, ZNF709, ZNF714, ZNF717, ZNF721, ZNF723, ZNF724, ZNF726, ZNF727, ZNF728, ZNF729, ZNF730, ZNF732, ZNF74, ZNF749, ZNF761, ZNF764, ZNF765, ZNF77, ZNF770, ZNF774, ZNF780A, ZNF780B, ZNF786, ZNF789, ZNF790, ZNF792, ZNF804A, ZNF805, ZNF808, ZNF813, ZNF814, ZNF823, ZNF831, ZNF836, ZNF84, ZNF841, ZNF844, ZNF845, ZNF85, ZNF850, ZNF852, ZNF853, ZNF883, ZNF888, ZNF91, ZNF92, ZNF93, ZNF98, ZNF99, ZRANB3, ZSCAN10, ZXDC

Column: DataSheet2.CSV--gene
Caption: Click here for additional data file
Genes (680): AAMP, AAR2, AARSD1, AATF, ABCF1, ABCF2, ABHD12, ABHD13, ABRACL, ABT1, ACTR5, ADNP, ADRM1, ADSL, ADSS2, AEN, AFG3L2, AHCYL1, AHSA1, AIMP2, AK6, AKIRIN2, ALG5, ALKBH2, AMFR, ANP32B, AP3D1, APEX1, ARF6, ARIH2, ARMC10, ASB1, ASB6, ASNSD1, ATG101, ATG4B, ATP2C1, ATP5F1D, ATP5MF-PTCD1, ATP5PF, ATXN7L3, AUP1, AXIN1, AZIN1, B3GAT3, B9D2, BECN1, BICD2, BRD2, BRMS1, BTBD1, BUD23, BUD31, C17orf67, C1GALT1C1, C1QBP, C1orf216, C8orf33, C8orf76, C9orf78, CAMKK2, CAMTA1, CARM1, CASC3, CBR1, CCDC47, CCDC50, CCDC71, CCDC93, CCND1, CCND3, CCNI, CCNY, CCT2, CCT4, CCT5, CCT6A, CCT7, CD2BP2, CDC42SE1, CDK13, CDK9, CEBPZ, CERK, CFAP298, CFAP73, CGRRF1, CHCHD3, CHERP, CHMP7, CIAO1, CISD2, CIZ1, CLUH, CMTR2, CNBP, CNIH4, CNTD1, COA6, COMMD5, COPS2, COQ9, COX11, COX20, CSK, CSNK1D, CSNK1E, CSTF2T, CTBP1, CTCF, CTDNEP1, CTU2, CUEDC2, CUL4A, CYB561D1, DAP3, DAXX, DBR1, DCAF10, DCAF13, DCUN1D5, DDI2, DDX11, DDX19B, DDX27, DDX28, DDX41, DDX51, DDX54, DDX55, DECR1, DENND4B, DFFA, DGAT1, DGKQ, DGKZ, DHX30, DHX36, DHX38, DHX9, DIABLO, DNAJA2, DNAJA3, DNLZ, DNPEP, DNTTIP2, DPH3, DPH7, DRG2, DTD1, DUS1L, DUS3L, DVL1, EBPL, EFR3A, EGLN1, EIF2B3, EIF2B4, EIF2S3, EIF3A, EIF3C, EIF3CL, EIF3D, EIF3I, EIF3M, EIF4A3, EIF5, ELK1, ELP5, EMC4, EMC8, EMG1, EML3, ENDOG, ENOPH1, ENTR1, EPN2, ERCC1, ERCC8, ERICH1, ETF1, FAM120A, FAM168B, FAM174C, FAM219A, FAM3C, FAM53B, FBL, FBXO22, FBXO31, FCF1, FEM1A, FGFR1, FGFR1OP2, FJX1, FKBP15, FKBP1A, FKBP4, FLAD1, FNDC3A, FOXF2, FRMD8, FURIN, FUT4, FXR2, GAK, GATAD2A, GCC1, GEMIN7, GET4, GFER, GLRX5, GNA12, GPAT4, GRINA, GRPEL1, GSK3A, GTF2A2, GTF2E2, GTF3C5, GZF1, HAPSTR1, HDAC1, HDAC3, HDGF, HDGFL3, HEATR3, HERPUD1, HGS, HK1, HNRNPC, HNRNPF, HSF1, HSPA9, HSPE1, HSPE1-MOB4, HTRA2, ICE1, IDH3B, IDH3G, IL17RA, ILF3, ILKAP, ING5, INO80E, INPP1, INTS11, INTS15, INTS5, IPO7, ITCH, ITPA, ITPR3, JAGN1, JCAD, KANSL2, KARS1, KCMF1, KCTD17, KDM5C, KIF3B, KIFC3, KLHL2, KLHL20, KLHL36, KPNA4, KRI1, KTI12, LARS1, LENG1, LLPH, LONP1, LPIN2, LRRC47, LSG1, LYPLA2, MACROH2A1, MAGOH, MAP1S, MAPKAP1, MAPKAPK2, MAPKAPK5, MARK3, MARK4, MATR3, MAX, MBD1, MCM3AP, MCRIP1, MCUR1, MDN1, MED10, MED17, METTL13, METTL9, MIEF1, MIMS1, MKRN2, MOCS3, MON1A, MPRIP, MRM3, MRPL10, MRPL14, MRPL15, MRPL21, MRPL3, MRPL30, MRPL32, MRPL38, MRPL4, MRPL40, MRPL47, MRPL50, MRPL52, MRPL57, MRPL58, MRPL9, MRPS12, MRPS16, MRPS17, MRPS18A, MRPS18C, MRPS22, MRPS23, MRPS25, MRPS26, MRPS28, MRPS30, MRPS33, MRPS35, MRPS5, MSANTD3, MTA1, MTDH, MTFMT, MTRES1, MTRF1L, MUL1, MYD88, MYG1, MYNN, NAA10, NAA20, NAA30, NAP1L1, NCBP2, NCOA5, NCOR2, NDUFAF4, NDUFAF8, NDUFB9, NDUFS7, NDUFV2, NFU1, NHP2, NMD3, NOAZFP, NOB1, NOC2L, NOL7, NR3C1, NRF1, NSFL1C, NSMCE3, NT5C1B-RDH14, NUBP2, NUFIP1, OCIAD1, OVCA2, PABPC4, PARVB, PDCD5, PDCD7, PDF, PDPK1, PES1, PEX10, PEX16, PFDN2, PFDN6, PFKFB3, PHB1, PHF2, PHF5A, PI4KB, PINX1, PITPNA, PLCG1, PLEKHB2, PLGRKT, PLRG1, PNPLA6, POLD2, POLR1B, POLR1C, POLR2F, POLR2H, POLR2I, POLRMT, POMGNT1, POR, PPAN-P2RY11, PPID, PPM1F, PPP1R14B, PPP1R18, PPP2R1A, PPP3R1, PPP6R1, PPP6R2, PRDM4, PRKAB1, PRKAR2A, PRNP, PRPF19, PSMA3, PSMB10, PSMB7, PSMB8, PSMC4, PSMD13, PSMD2, PSMD3, PSMD6, PSMD9, PSME1, PSMF1, PSMG4, PTCD1, PTDSS1, PTGES2, PTGES3, PTMA, PTPMT1, PTPN11, PTPN12, PTPN23, PTPN9, PTRH2, PUF60, PURB, PYM1, QDPR, QNG1, QTRT1, R3HCC1, RAB10, RAB11FIP3, RAB22A, RAB35, RABEPK, RABL6, RANBP2, RBM14-RBM4, RBM15B, RBM22, RBM34, RBM4, RBMS1, RBMXL1, RDH14, RELA, RER1, REXO1, RHOT2, RIPK2, RMC1, RNASEH1, RNF114, RNF126, RNF149, RNF187, RNF19B, RNF216, RNF40, RNPS1, RPF1, RPIA, RPL7L1, RPRD1B, RPS3A, RPS6KB2, RPUSD1, RRP8, RRP9, RRS1, RSL1D1, RTCB, RTL6, RTRAF, RWDD1, RXYLT1, SAMD4B, SAMM50, SART1, SART3, SBF1, SCAMP3, SCARB2, SCMH1, SCRIB, SDAD1, SELENON, SENP3, SENP6, SERTAD1, SET, SF3B2, SGPL1, SGTA, SH3GLB1, SIPA1, SIRT6, SLC15A4, SLC25A5, SLC27A4, SLC35A4, SLC5A6, SLC61A1, SMARCB1, SMG8, SMS, SNAPC2, SNAPC5, SNRPB2, SNRPC, SNU13, SNX12, SNX19, SNX5, SOWAHC, SPAG9, SPINDOC, SPIRE1, SPOUT1, SRP72, SRRD, SS18L2, SSBP1, ST3GAL4, STARD3, STARD3NL, STOML2, STRN4, STX4, SUGT1, SUPT5H, SUPT6H, SURF2, SURF6, SYS1, TACO1, TADA2B, TAF9, TARBP1, TATDN2, TBCD, TBL3, TBX2, TECPR2, TFIP11, TGIF2-RAB5IF, THAP12, THAP4, THUMPD3, TIMCC, TIMM10, TIMM13, TIMM9, TINF2, TJAP1, TM2D3, TMEM126A, TMEM127, TMEM185B, TMEM250, TMX4, TNFRSF10B, TNIP2, TOMM20, TP53RK, TPBG, TRABD, TRAPPC12, TRIM27, TRIM35, TRIM44, TRIP12, TRIP4, TRMT1, TRMT10C, TRMT61A, TRMU, TSC22D4, TSPAN4, TSR1, TSR3, TTC19, TTC7B, TTLL12, TUBGCP2, TUSC2, TWIST2, TXNL1, TXNL4B, UBAC1, UBAP1, UBE2D3, UBE2G2, UBE2I, UBE2J2, UBE2M, UBE2R2, UBE2Z, UBE3A, UBL4A, UBLCP1, UBQLN2, UBQLN4, UFM1, UNC45A, UPF1, UROS, USE1, USP7, UTP18, UTP3, VAPA, VAPB, VMA12, VPS18, VPS26B, VPS37B, VPS4A, WDR25, WDR45B, WDR53, WDR74, WDR82, WRNIP1, WWP1, XRN2, YARS2, YJU2, YJU2B, YTHDF1, YTHDF2, YTHDF3, YWHAB, ZBTB11, ZBTB17, ZBTB35, ZC3H18, ZCCHC2, ZDHHC5, ZFAND2A, ZFP69, ZHX1-C8orf76, ZMIZ2, ZNF134, ZNF26, ZNF263, ZNF282, ZNF319, ZNF394, ZNF398, ZNF408, ZNF507, ZNF511, ZNF598, ZNF622, ZNF696, ZNF7, ZNF706, ZNF787, ZNF865, ZNF875, ZSCAN25, ZZEF1

Column: DataSheet3.CSV--ACHE
Caption: Click here for additional data file
Genes (384): ACP5, ACVR1, ACVR2A, ACVR2B, ADAR, ADGRV1, ADRB2, AHSG, AKT1, ALOX15, ALOX5, ALPL, ALYREF, AMELX, ANKH, ANO6, ASF1A, ASGR2, ASPN, ATF4, ATP2B1, ATP5F1B, ATP6AP1, ATP6V0A4, ATP6V1B1, ATRAID, AXIN2, BAMBI, BCAP29, BCL2, BCOR, BGLAP, BMP1, BMP2, BMP2K, BMP3, BMP4, BMP5, BMP6, BMP7, BMP8A, BMP8B, BMPR1A, BMPR1B, BMPR2, BPNT2, CALCA, CASR, CAT, CBFB, CCDC47, CCL3, CCN1, CCN2, CCN4, CCR1, CDH11, CDK6, CEBPA, CEBPB, CER1, CHRD, CHRDL1, CHRDL2, CHSY1, CITED1, CLEC11A, CLEC3A, CLEC3B, CLEC5A, CLIC1, CLTC, COL11A1, COL13A1, COL1A1, COL1A2, COL2A1, COL5A2, COL6A1, COMP, CREB3L1, CRIM1, CSF1, CSGALNACT1, CTHRC1, CTNNBIP1, CYP24A1, CYP27B1, DCHS1, DDR2, DDX21, DDX5, DHH, DHRS3, DHX36, DHX9, DKK1, DLX5, DMP1, DNAI3, DNAJC13, DSPP, ECM1, EGFR, EGR2, EIF2AK3, ENPP1, EPHA2, ERCC2, EXT1, EXT2, FASN, FAT4, FBL, FBN2, FBXL15, FBXO5, FERMT2, FFAR4, FGF18, FGF23, FGFR2, FGFR3, FGR, FHL2, FIGNL1, FOXC1, FOXC2, FSTL3, FZD1, FZD9, GATA1, GDF10, GDF2, GDF5, GDPD2, GFRA4, GIT1, GLI1, GLI2, GLI3, GNAS, GPC3, GPLD1, GPM6B, GREM1, GTPBP4, H3-3A, H3-3B, HAND2, HDAC4, HDAC7, HEMGN, HGF, HIF1A, HNRNPC, HNRNPU, HOXA2, HSD17B4, HSPE1, IARS1, IBSP, ID3, IFITM1, IFITM5, IFT80, IGF1, IGF2, IGFBP3, IGFBP5, IGSF10, IHH, IL6, IL6R, IL6ST, INPPL1, INTU, ISG15, ITGA11, JAG1, JUNB, JUND, KAZALD1, KL, KLF10, KREMEN1, KREMEN2, LEF1, LEP, LGR4, LIMD1, LOX, LRP3, LRP4, LRP5, LRP6, LTBP3, LTF, MAPK1, MAPK14, MAPK3, MATN1, MDK, MEF2C, MEF2D, MEN1, MESD, MGP, MINPP1, MMP14, MMP16, MMP2, MMP9, MN1, MRC2, MSX2, MYBBP1A, MYF5, MYOC, MYOG, NAB1, NAB2, NBR1, NELL1, NF1, NIPBL, NOCT, NOG, NOTCH1, NPNT, NPPC, NPR2, OMD, OSR1, OSR2, OSTF1, OSTN, OXT, P2RX7, PAM16, PBX1, PDLIM7, PENK, PEX7, PHB1, PHEX, PHOSPHO1, PKDCC, PLXNB1, PPARG, PPARGC1B, PRKACA, PRKD1, PSMC2, PTCH1, PTGER4, PTH, PTH1R, PTHLH, PTK2, PTK2B, PTN, PTPN11, RANBP3L, RASSF2, RBMX, RBPJ, RDH14, REST, RFLNA, RFLNB, RHOA, RIOX1, RIPPLY2, ROR2, RORB, RPL38, RPS15, RRAS2, RRBP1, RSL1D1, RSPO2, RUNX1, RUNX2, RUNX3, RYR1, S1PR1, SATB2, SBDS, SBNO2, SCX, SEMA4D, SEMA7A, SFRP1, SFRP2, SGMS2, SHH, SHOX2, SIRT7, SIX2, SKI, SLC24A3, SLC26A2, SLC34A1, SLC8A1, SMAD1, SMAD3, SMAD5, SMAD6, SMAD7, SMO, SMOC1, SMPD3, SNAI1, SNAI2, SND1, SNRNP200, SNX10, SORT1, SOST, SOX11, SOX2, SOX8, SOX9, SP3, SP7, SPARC, SPP1, SRGN, STATH, STC1, SUCO, SUFU, SYNCRIP, TAC1, TAPT1, TCIRG1, TEK, TFAP2A, TGFB1, TGFB2, TGFB3, THBS3, THRA, TMEM119, TMEM38B, TMEM64, TNC, TNF, TNFRSF11A, TNFSF11, TNN, TOB1, TOB2, TP53INP2, TP63, TPH1, TPM4, TRAF6, TRPM4, TUFT1, TWIST1, TWIST2, TWSG1, TXLNG, UCMA, UFL1, VCAN, VEGFC, WNT10B, WNT11, WNT3, WNT3A, WNT4, WNT5A, WNT7B, WWOX, WWTR1, XYLT1, YAP1, ZBTB16, ZBTB40, ZHX3, ZMPSTE24

Column: fcell-10-857612.nxml--Osteogenesis_gene
Caption: obtained from the MsigDB database (Supplementary File S4). The results of intersection analysis in **Table 1**  lncRNA GAS5 and osteogenesis genes co-expression data (n=11)PTPN11HNRNPCCCDC47DHX9HSPE1FBLRDH14TWIST2PHBRSL1D1DHX36
Genes (11): CCDC47, DHX36, DHX9, FBL, HNRNPC, HSPE1, PHB1, PTPN11, RDH14, RSL1D1, TWIST2
